Gene lists read by software from the paper's tables and supplementary files (Rummagene). Names were converted to human gene symbols, whatever the organism studied; row order is not kept.

Genes (14): CEP164, CEP83, GATM, HNF1B, INVS, MAPKBP1, NPHP1, NPHP3, NPHP4, REN, TMEM67, TTC21B, UMOD, WDR19
Column: 44162_2024_31_MOESM1_ESM.docx-0-ANKS6

Genes (49): ABCC6, ABHD12, ACBD5, ACO2, ADAM9, ADAMTS18, ADGRA3, ADGRV1, ADIPOR1, AFG3L2, AGBL5, AHI1, AHR, AIPL1, AIRE, ALDH3A2, ALMS1, ALPK1, AMACR, AMN, AP3B2, ARHGEF18, ARL13B, ARL2BP, ARL3, ARL6, ARMS2, ARSG, ASRGL1, ATF6, ATOH7, ATP13A2, ATXN7, B3GLCT, BBIP1, BBS1, BBS10, BBS12, BBS2, BBS4, BBS5, BBS7, BBS9, BCOR, BEST1, BMP4, C1QTNF5, C2, MTRFR
Column: 44162_2024_31_MOESM1_ESM.docx-1-ABCA4

Genes (49): C3, CA4, CABP4, CACNA1F, CACNA2D4, CAPN5, CC2D2A, CCT2, CCZ1B, CDH23, CDH3, CDHR1, CEP164, CEP19, CEP250, CEP290, CEP41, CEP78, CERKL, CFAP418, CFB, CFH, CHM, CIB2, CLCC1, CLN3, CLN5, CLN6, CLN8, CLRN1, CNGA1, CNGA3, CNGB1, CNGB3, CNNM4, COL11A1, COL11A2, COL18A1, COL2A1, COL4A1, COL9A1, COL9A2, COQ2, COQ4, COQ5, CPLANE1, CRB1, IFT38, PCARE
Column: 44162_2024_31_MOESM1_ESM.docx-1-C21orf2

Genes (48): CRX, CSPP1, CTC1, CTNNA1, CTNNB1, CTSD, CTSF, CUBN, CWC27, CYP1B1, CYP27A1, CYP2R1, CYP4V2, DHDDS, DHX38, DMD, DRAM2, DTHD1, DYNC2H1, EFEMP1, ELOVL1, ELOVL4, EMC1, ERCC6, ERCC8, ESPN, EXOSC2, EYS, FAM161A, FBLN5, FLVCR1, FOXC1, FOXE3, FOXI2, FRAS1, FREM1, FREM2, FRMD7, FSCN2, FUT5, FZD4, GARIN4, GDF6, GNAT1, GNAT2, GNB3, GNPTAB, TLCD3B
Column: 44162_2024_31_MOESM1_ESM.docx-1-CROCC

Genes (49): GP1BA, GPR143, GPR179, GRIP1, GRK1, GRM6, GRN, GUCA1A, GUCA1B, GUCY2D, HARS1, HCCS, HGSNAT, HK1, HKDC1, HMCN1, HMX1, HTRA1, IDH3A, IDH3B, IFT140, IFT172, IFT27, IFT74, IFT81, IKBKG, IMPDH1, IMPG1, IMPG2, INPP5E, INVS, IQCB1, IRX5, IRX6, ITIH2, ITM2B, JAG1, KCNJ13, KCNV2, KCTD7, KIAA1549, KIF11, KIF3B, KIF7, KIZ, KLHL7, LAMA1, LCA5, LIG3
Column: 44162_2024_31_MOESM1_ESM.docx-1-GNPTG

Genes (44): LRIT3, LRMDA, LRP1, LRP2, LRP5, LZTFL1, MAK, MAPKAPK3, MED12, MERTK, MFN2, MFRP, MFSD8, MKKS, MKS1, MMACHC, MSTO1, MT-ATP6, MT-ND1, MT-ND4, MT-ND6, MTTP, MVK, MYO7A, MYOC, NAALADL1, NBAS, NDP, NEK2, NEUROD1, NMNAT1, NPHP1, NPHP3, NPHP4, NR2E3, NR2F1, NRL, NUMB, NYX, OAT, OCA2, OFD1, OPA1, OPA3
Column: 44162_2024_31_MOESM1_ESM.docx-1-LRAT

Genes (49): OPN1MW, OPN1SW, OR2M7, OTX2, P3H2, PAK2, PANK2, PAX2, PAX6, PCDH15, PCYT1A, PDAP1, PDE6A, PDE6B, PDE6C, PDE6G, PDE6H, PDSS1, PDZD7, PEX1, PEX2, PEX6, PEX7, PGK1, PHYH, PITPNM3, PITX2, PITX3, PLA2G5, PLD4, PLK4, PNPLA6, POC1B, POC5, PODNL1, POMGNT1, POMT1, POMZP3, PPT1, PRCD, PRDM13, PROM1, PRPF3, PRPF31, PRPF4, PRPF6, PRPF8, PRPH2, PRPS1
Column: 44162_2024_31_MOESM1_ESM.docx-1-OPN1LW

Genes (48): RAB28, RAX2, RB1, RBP3, RBP4, RCBTB1, RD3, RDH11, RDH12, RDH5, REEP6, RGR, RGS9, RGS9BP, RHO, RIMS1, RIMS2, RLBP1, ROM1, RP1, RP1L1, RP2, RP9, RPE65, RPGR, RPGRIP1, RPGRIP1L, RS1, RTN4IP1, SAG, SAMD11, SCAPER, SDCCAG8, SEMA4A, SLC24A1, SLC24A5, SLC25A46, SLC37A3, SLC38A8, SLC45A2, SLC6A6, SLC7A14, SMOC1, SNRNP200, SOX2, SPATA7, SPG7, SPP2
Column: 44162_2024_31_MOESM1_ESM.docx-1-PRTFDC1

Genes (49): IFT54, SPTLC2, SRD5A3, SSBP1, STRA6, TCTN1, TCTN2, TCTN3, TEAD1, TEX28, TIMM8A, TIMP3, TINF2, TMEM126A, TMEM216, TMEM218, TMEM231, TMEM237, TMEM67, TOPORS, TPP1, TREX1, TRIM32, TRNT1, TRPM1, TSPAN12, TTC21B, TTC8, TTLL5, TTPA, TUB, TUBB4B, TUBGCP4, TUBGCP6, TULP1, TYR, TYRP1, UBAP1L, UNC119, USH1C, USH1G, USH2A, USP45, VAX1, VCAN, VPS13B, VSX2, WASF3, WDPCP
Column: 44162_2024_31_MOESM1_ESM.docx-1-SPTLC1

Genes (8): WFS1, WHRN, WT1, ZFYVE26, ZNF408, ZNF423, ZNF513, ZPR1
Column: 44162_2024_31_MOESM1_ESM.docx-1-WDR19

Paper: PMC10904492
